Paper: PMC9958355
Source: Rummagene, which extracts columns of genes from supplementary tables. Genes are given as human symbols even where the study used another organism, and not in the table's order.

Column: mmc2.xlsx-KDS30-KDS30_GENES
Caption: Line Encyclopedia (CCLE) where CRISPR/Cas9 sensitivity screen was performed under project Achilles (listed in **Table S1**)  Table S1. List of 30 genes that constitute KDS30, related to Figures 2 and 3The genes are sorted by their relative gene expression, from the most to least expressed gene. The column highlighted in yellow shows the relative expression of the 30 genes that define KDS30 signature. This table also provides a list of 129 mt KRAS CCLE used in the analysis for which KRAS CERES scores could be retrieved. The tab ‘Singh 2009’ lists CCLE deemed as either KRAS-dependent or KRAS-independent. The tab ‘Moffitt 2015’ is a list of genes from Moffitt et al. 2015 study that were used to define basal- and classical tumor subtypes of pancreatic cancer TCGA data, as presented in Figure 3
Genes (30): A1BG, ALPK2, AREG, CEACAM1, COL17A1, COL4A1, CORO6, EPS8, EREG, EVL, FCHSD2, GALNT5, HDIP1, HNMT, ICAM5, KLF4, LFNG, NPAS2, PHYHD1, PLAGL1, RBPMS2, RFTN1, RUNX3, SH3TC2, SOX9, TMPRSS2, TSPAN8, TUSC3, TZMP1, VIPR1

Column: mmc2.xlsx-Moffitt_2015-Unnamed_1
Genes (48): AGR2, AGR3, ANXA10, ANXA8L1, AREG, BTNL8, CDH17, CEACAM6, CLRN3, CST6, CTSE, CTSV, CYP3A7, DHRS9, FAM3D, FGFBP1, GPR87, KRT15, KRT17, KRT20, KRT6A, KRT6C, KRT7, LEMD1, LGALS4, LY6D, LYZ, MYO1A, PLA2G10, PRR15L, REG4, S100A2, SACK1A, SCEL, SERPINB3, SERPINB4, SLC2A1, SPINK4, SPRR1B, SPRR3, ST6GALNAC1, TFF1, TFF2, TFF3, TNS4, TSPAN8, VGLL1, VSIG2

Column: mmc4.xlsx-CTRP_panc-Unnamed_6; mmc5.xlsx-CTRP_LUAD_lung-Unnamed_6
Caption: lowest KDS30 cancer cell lines. The comprehensive results of these analyses are listed in **Tables S3**  Table S3. Results from the association studies between KDS30 scores of mt KRAS PAAD cells and their respective sensitivity to a drug, related to Figure 4
Genes (148): ABCG2, ACAT1, ADORA2A, AHR, AKT1, ALK, ARF1, ARFGAP1, ATM, ATP5MGL, AURKB, AXL, BAX, BCL2, BCL2L1, BCL2L10, BIRC5, BRAF, BRDT, BTK, CA9, CASP3, CERK, CNR2, CPT1A, CRBN, CTSL, CXCR2, CYP17A1, DHFR, DNM1, DNMT1, DOT1L, DPP4, DRD2, EGFR, EHMT2, EP300, EZH2, F2R, FAAH, FLT3, FNTA, GLS, GPER1, GPX4, GSK3B, HDAC1, HDAC3, HDAC6, HDAC8, HMGCR, HNF4A, HRH2, HSP90AA1, IDH1, IGF1R, IKBKB, IKBKE, JAK2, KDM1A, KIF11, KLF5, KPNB1, LYPLA1, MAP3K8, MAPK14, MCL1, MDM2, MEN1, MET, MGMT, MTOR, NAE1, NAMPT, NCEH1, NOTCH1, NPM1, NR0B2, NR1D1, NR1H4, NR3C1, P2RX7, PAK4, PDE5A, PDK2, PICK1, PIK3CA, PIK3CB, PIK3CD, PIK3CG, PKM, PLAUR, PLD2, PLK1, POLA1, PPID, PRKCB, PRKDC, PSMB5, PTGS2, PTK2, PTP4A3, RAD51, RARA, RARB, RARG, RHOA, RIPK1, RRM1, S1PR1, S1PR2, S1PR3, SCARB1, SIRT1, SIRT2, SLC5A1, SMO, SPHK1, SRC, SRD5A2, STAT3, STK33, SYK, TACC3, TASP1, TERT, TGFBR1, TNKS, TOP1, TOP2A, TP53, TRPC6, TRPV4, TSPO, TTK, TXN, TYMS, UBA1, UGCG, USP14, USP7, VCP, VDR, WEE1, WRN, XIAP, XPO1

Column: mmc3.xlsx-EnrichR_results-Genes
Caption: statistically significant enrichments with FDR = 0.000016, 0.00013, and 0.0012, respectively (Figure 4B and **Table S2**)  Table S2. Results from the GO enrichment analysis of the KDS30 genes, related to Figure 2
Genes (9): COL4A1, EREG, KLF4, LFNG, PLAGL1, SOX9, TMPRSS2, TSPAN8, VIPR1
